Gene lists read by software from the paper's tables and supplementary files (Rummagene). Names were converted to human gene symbols, whatever the organism studied; row order is not kept.

Genes (14): ADAM9 AGAP1 ATF7 CD58 CSMD1 CUL1 GRB2 MKRN1 MTA1 NPM1 PLA2R1 RAD51 SLC3A2 TRIM24
Column: jamanetwopen-e2442970-s001.pdf-16-Unnamed_1; jamanetwopen-e2442970-s001.pdf-17-Unnamed_1

Genes (23): AGAP1 AGK ATF7 ATP1B1 BAIAP2L1 CD58 CUL1 EGFR GRB2 HIPK2 HMBOX1 MKRN1 NPTN PDE4DIP RAD51 RNF11 SEPTIN14 SLC3A2 TNFSF15 TRIM24 UBTD1 VSTM2A ZNF335
Column: jamanetwopen-e2442970-s001.pdf-16-Unnamed_2; jamanetwopen-e2442970-s001.pdf-17-Unnamed_2

Genes (8): ALK BRAF EGFR FGFR2 FGFR3 NRG1 RET ROS1
Column: jamanetwopen-e2442970-s001.pdf-22-Unnamed_0; jamanetwopen-e2442970-s001.pdf-24-Unnamed_0

Paper: PMC11536281
